Source: Rummagene, which extracts columns of genes from supplementary tables. Genes are given as human symbols even where the study used another organism, and not in the table's order.

Genes (12): ARRB1, CACNA2D1, EFNA5, FLNC, FOS, HGF, IGF1, PDGFRA, PPM1A, PPP3CB, RASGRF1, TGFBR2
Column: main.nxml--mRNAs
Caption: sites and microRNAs with the potential to bind to these sites are provided in **Table 1**  Gene-microRNA Pairs with Distinct TN-Specific MRE Sites that Are Part of the MAPK PathwayMAPK Signaling PathwayCACNA2D1PPP3CBRASGRF1IGF1HGFEFNA5PDGFRAFOSTGFBR2FLNCARRB1PPM1A

Genes (88): ABCA13, ADAMTS5, ADCYAP1R1, AFF3, ARRB1, CACNA2D1, CAMKV, CCDC80, CCM2L, CD34, CELF4, CHMP3, CNNM1, CNTNAP2, COL5A1, DACH1, DCLK1, DIPK2B, DIXDC1, DPYSL5, DUSP1, EBF1, EGFLAM, EHD2, EN1, ERBB4, FANCA, FLNC, FLRT2, FOS, FZD4, GABBR2, GHR, GPAM, HDGF, IGF1, IMPA2, INHBA, ITPR1, JAM2, KCNK5, KLF4, KLF9, LDB2, LIFR, LIN7A, LRRC15, NATD1, NR2F1, NTN4, PGBD5, PHYHIPL, PLPP3, POU4F1, PPP1R12B, PRICKLE2, PTGER3, PTPRB, RASD2, RBMS3, RNF103-CHMP3, RUNX1T1, SCN2B, SCN4B, SEMA3C, SEMA5A, SHE, SLC16A10, SLC24A2, SLC26A9, SLC7A2, SLIT3, SVEP1, SYBU, SYNPO2, TACC1, TGFBR2, THSD4, TMEM158, TNFRSF9, TNS1, TSHZ2, ZBTB16, ZCCHC24, ZDHHC18, ZIC1, ZIC4, ZNF423
Column: mmc12.xlsx-Sheet1-Unnamed_1; mmc7.xlsx-Sheet1-Unnamed_1; mmc8.xlsx-Sheet1-Data_S7_88_mRNAs_identified_by_ReMIx_that_are_associated_with_the_221_MREs_in_TCGA_Triple-Negative_tumors_RPKM_values_Related_to_Figure_3
Caption: within the corresponding groups. See also Figure S1; Data S7, S8, S9, S10, and **S11**  Data S11. Direction and Magnitude of Fold Change for 221 MREs and Their Associated Genes and microRNAs, Related to Figures 3 and S3

Genes (68): ADAMTS5, ADCYAP1R1, AFF3, CACNA2D1, CAMKV, CD34, CELF4, DACH1, DCLK1, DIPK2B, DIXDC1, DPYSL5, DUSP1, EBF1, EGFLAM, EHD2, EN1, ERBB4, FANCA, FLNC, FLRT2, FOS, FZD4, GABBR2, GHR, GPAM, IGF1, INHBA, ITPR1, JAM2, KCNK5, KLF4, KLF9, LDB2, LIFR, LIN7A, LRRC15, NR2F1, NTN4, POU4F1, PPP1R12B, PRICKLE2, PTGER3, PTPRB, RASD2, RBMS3, RUNX1T1, SCN2B, SCN4B, SEMA3C, SEMA5A, SHE, SLC16A10, SLC7A2, SLIT3, SVEP1, SYNPO2, TACC1, TGFBR2, THSD4, TNFRSF9, TNS1, TSHZ2, ZBTB16, ZCCHC24, ZIC1, ZIC4, ZNF423
Column: mmc10.xlsx-Sheet1-Data_S9_68_mRNAs_that_are_both_differentially_expressed_and_have_interacting_MRE_sites_for_miRNA_regulation_raw_counts_Related_to_Figure_3_and_Figure_S2
Caption: were clustered well within the corresponding groups. See also Figure S1; Data S7, S8, **S9**  Data S9. 68 mRNAs that Are Both Differentially Expressed and Have Interacting MRE Sites for miRNA Regulation, Related to Figures 3 and S2

Genes (1128): AAK1, AARD, ABCA13, ABCA8, ABCA9, ABCD2, ABHD15, ABI3BP, ABLIM3, ACACB, ACADSB, ACP7, ACSL1, ACSL6, ACTR10, ACTR3, ACTRT3, ACVR1C, ACVR2B, ACVRL1, ADAM19, ADAMTS1, ADAMTS14, ADAMTS15, ADAMTS5, ADAMTS9, ADCYAP1, ADCYAP1R1, ADD2, ADGRA2, ADGRD1, ADGRG2, ADGRL3, ADH1B, ADM, ADO, ADRA2A, AFF1, AFF3, AGO2, AGPAT5, AHNAK, AK5, AKAP12, ALG9, ALOX15B, ALPK3, AMIGO1, AMPH, ANGPT1, ANGPTL2, ANK2, ANKRD12, ANKRD29, ANKS6, ANLN, ANO4, ANO6, ANP32B, ANP32E, ANXA11, AOC3, AP1S1, AP5B1, APBB2, APC2, APH1B, APOLD1, AR, ARHGAP20, ARHGAP42, ARHGEF15, ARHGEF33, ARHGEF37, ARHGEF38, ARL2BP, ARL4A, ARNT2, ARRB1, ARSB, ART4, ASAP1, ASPNAT, ASS1, ATAD2, ATF3, ATG14, ATG9B, ATOH8, ATP10B, ATP1A1, ATP1A2, ATP1B1, ATP8A1, ATXN7L1, AURKA, AVPR2, AXIN2, B3GALT1, B4GALNT3, B4GALT3, BAK1, BCL2, BCL2L2, BEND3, BEND6, BHLHE41, BICC1, BMF, BMP3, BMP8B, BMPER, BMPR1B, BNC2, BNIP3L, BRD4, BRIP1, BTD, BTG2, BTG3, BZW1, C1QTNF7, C1RL, C1orf115, C1orf116, C2CD2, C7, CA8, CAB39L, CABLES2, CABP7, CACNA1C, CACNA1I, CACNA2D1, CADM2, CALU, CAMK2N2, CAMKV, CAMSAP1, CAPS, CARM1, CASQ2, CAV1, CAV2, CAVIN1, CBFA2T3, CBX2, CBX7, CCBE1, CCDC144A, CCDC178, CCDC69, CCDC80, CCL21, CCM2L, CCN1, CCN5, CCNB1, CCND2, CCNDBP1, CCNE2, CCNG1, CD177, CD180, CD34, CD83, CDC25A, CDC6, CDC7, CDCA2, CDCA7, CDCA8, CDH4, CDH5, CDK17, CELF2, CELF4, CELSR3, CEMIP, CENPF, CENPO, CEP55, CEP72, CERS2, CFL2, CHAF1B, CHD7, CHEK1, CHI3L1, CHIC1, CHL1, CHMP3, CHODL, CHRDL1, CHRM3, CHST1, CHST11, CITED2, CKAP2L, CKAP5, CKS1B, CKS2, CLCN5, CLCN6, CLDN1, CLDN19, CLEC3A, CLEC5A, CLEC7A, CLIC5, CLMP, CLSPN, CLU, CMPK2, CNEP1R1, CNIH2, CNKSR3, CNN1, CNNM1, CNTD1, CNTNAP2, COL11A1, COL11A2, COL14A1, COL19A1, COL1A1, COL1A2, COL27A1, COL2A1, COL5A1, COL9A1, CORO2B, CPA4, CPE, CPEB1, CPLX2, CPLX3, CRACD, CRB2, CREB5, CSF3, CSMD2, CSRNP1, CSRNP3, CTNND1, CXCL11, CXCL14, CXCL2, CYP3A5, DAAM2, DAB1, DAB2, DACH1, DBNDD1, DBNL, DCDC2, DCLK1, DCLRE1C, DCUN1D3, DDN, DEK, DENND5B, DEPDC1, DESI2, DGKI, DHTKD1, DIPK2B, DIRAS1, DIXDC1, DKK3, DLC1, DLGAP1, DLGAP2, DLGAP3, DMBX1, DNAJC6, DNAL1, DNMT3A, DNMT3B, DOCK11, DOCK3, DOCK5, DPP10, DPY19L1, DPYSL5, DR1, DSE, DTX1, DUSP1, DUSP22, DUSP6, DYRK2, E2F1, E2F2, E2F3, E2F7, EBF1, EBF2, EBF3, ECE1, ECE2, EDA2R, EEIG2, EFEMP1, EFNA3, EGFL7, EGFLAM, EGLN2, EGR1, EGR2, EGR3, EHD2, EIF1, EIF5A2, ELAVL1, ELAVL2, ELK3, ELOVL4, ELOVL7, EMX1, EN1, EPAS1, EPC2, ERBB4, ERG, ERMP1, ERRFI1, ESCO1, ESM1, ESR1, ESR2, ESRP1, ESS2, ETV1, ETV6, EVI5, EXO5, EYA3, EZH1, F3, FA2H, FADS2, FAF2, FAM110D, FAM13A, FAM13C, FAM168B, FAM20B, FAM241A, FAM81A, FANCA, FARP1, FAT2, FAT3, FBLIM1, FBLN5, FBN1, FBN2, FBXO41, FEN1, FERMT2, FGF1, FGF10, FGF2, FGF7, FHIP2A, FHL1, FHL5, FHOD3, FLNC, FLRT2, FLVCR1, FOS, FOSB, FOXG1, FOXK2, FOXL1, FOXM1, FOXO1, FRMD3, FRMD6, FSTL1, FZD4, GABBR1, GABBR2, GABRP, GABRQ, GALNT13, GALNT15, GAS2L3, GAS7, GBA1, GCFC2, GCNT2, GCNT4, GDAP2, GDI2, GDNF, GFAP, GHR, GINS1, GINS2, GINS4, GIPC2, GLRA3, GNAI1, GNG2, GPAM, GPCPD1, GPD1, GPR146, GPR156, GPR158, GPR37, GPRC5A, GREM2, GRIA4, GRID1, GRIN2B, GRIN2D, GRK3, GRM4, GSTM3, GUCY1A2, GYG2, H2AC8, H2AX, H2AZ1, H2BC21, H3-3B, HAP1, HAPLN1, HAS3, HBEGF, HCAR2, HCAR3, HDGF, HELLS, HEPACAM, HGF, HHIP, HIC2, HLF, HMGA1, HMGB3, HOXA5, HOXA7, HOXB5, HOXB6, HOXC11, HOXC12, HOXC13, HOXD9, HPSE2, HRK, HROB, HSPA12A, HSPB6, HSPB8, HYCC1, IGDCC3, IGF1, IGF2, IGF2BP1, IGSF10, IGSF3, IL10, IL1RN, IL2RA, IL6, IL6ST, IMPA2, INA, INAVA, INHBA, INHBB, INO80D, INSM1, INSYN2B, INTS8, IQGAP2, IQGAP3, ISCA2, ISG20L2, ISL2, ITGA1, ITGA8, ITIH5, ITPR1, ITSN1, JAM2, JAM3, JARID2, JAZF1, JCHAIN, JPH1, JPT1, JUN, JUNB, KANK2, KANSL2, KAT6B, KCNA1, KCNA6, KCND3, KCNE1, KCNIP2, KCNJ12, KCNJ15, KCNJ2, KCNJ6, KCNK1, KCNK13, KCNK5, KCNK6, KCNK9, KCNQ3, KCNQ4, KCNQ5, KCNS2, KCTD14, KCTD16, KDM3A, KDM5B, KIAA1549L, KIF11, KIF18B, KIF1A, KIF1B, KIF20A, KIF23, KIF26B, KIF2A, KIT, KLB, KLF13, KLF2, KLF4, KLF9, KLHDC10, KLHL13, KLHL29, KLHL3, KLHL31, KLHL4, KLK10, KMT5B, KNSTRN, KRT222, KRT81, L1CAM, LAMA3, LAMP3, LASP1, LCOR, LCP1, LDB2, LDHD, LEP, LHFPL6, LIFR, LIN28B, LIN7A, LMNB1, LMNB2, LMO4, LMOD1, LMX1A, LONRF3, LOXL2, LPCAT1, LPL, LRATD1, LRCH3, LRFN1, LRMDA, LRP8, LRRC15, LRRC59, LRRC8D, LRTM2, LUZP2, LVRN, LYPD6, LYVE1, LZTS3, MAB21L1, MAD2L1, MAF, MAFG, MAL2, MAN1A2, MANEAL, MAOA, MAP3K20, MAP7D2, MAPK8IP2, MARK1, MB, MCC, MCM10, MED12L, MED16, MEDAG, MEF2C, MEIS1, MEIS2, MELK, MEOX1, METTL24, MEX3A, MFAP2, MFAP5, MGAT4A, MGAT4B, MGAT5B, MGLL, MITF, MMD, MME, MMP11, MMP19, MMRN2, MN1, MOCS1, MSX1, MTF1, MTHFD1L, MTSS1, MXI1, MYBL1, MYBL2, MYH11, MYH9, MYLK, MYO10, MYOCD, MYORG, MYRIP, MYZAP, NAA25, NATD1, NAV3, NCAM2, NCAN, NCBP1, NCS1, NDE1, NDNF, NDUFB9, NDUFC2, NDUFC2-KCTD14, NECAB1, NECTIN3, NECTIN4, NEGR1, NEK10, NFE2L3, NFYA, NGFR, NIPAL4, NKAIN2, NKRF, NKX3-2, NLGN1, NLGN2, NLRC5, NMUR1, NNAT, NOVA1, NPNT, NR2F1, NR3C1, NR3C2, NR4A3, NR5A2, NREP, NRG1, NRN1, NRXN2, NRXN3, NTN4, NUAK1, NUF2, NUP210, NXF1, NXPH1, NXPH3, OLR1, OMD, ONECUT2, OPCML, ORC6, OTUD4, OTX1, OVOL1, OXTR, PACSIN1, PADI2, PAK4, PAK5, PALM, PALMD, PAPLN, PAPPA2, PAQR4, PAQR5, PAQR7, PARP16, PAX5, PAX6, PCDH10, PCDH17, PCDH19, PCDH8, PCDHB16, PCLAF, PCNP, PCNX1, PCP4L1, PDE11A, PDE1B, PDE1C, PDE2A, PDE3A, PDE3B, PDE5A, PDGFD, PDGFRA, PDIK1L, PDK4, PEAR1, PELI2, PER1, PFN2, PGAP4, PGBD5, PHEX, PHLDB1, PHYHIP, PHYHIPL, PI15, PI16, PIGR, PIK3R1, PIMREG, PITX2, PKIA, PLA2R1, PLAGL2, PLAT, PLCL1, PLCXD3, PLEKHH2, PLEKHM3, PLLP, PLPP3, PLPPR1, PLRG1, PLXNA1, PLXNA4, PNISR, PODN, POGK, POLH, POU3F2, POU4F1, PPFIA3, PPM1A, PPM1E, PPP1R12B, PPP1R16B, PPP2R2C, PPP6C, PPP6R1, PRC1, PRDM13, PRDM16, PREX2, PRICKLE2, PRIM2, PRKAR2B, PRKG1, PRKX, PROSER1, PRR11, PRRT4, PSAT1, PTDSS1, PTGER3, PTGFR, PTHLH, PTK7, PTPN21, PTPRB, PTPRG, PTPRT, PTPRU, PURA, PXMP4, QTMAN, RAB3C, RABEP1, RACGAP1, RAD21, RAD51, RASD2, RASGRF1, RASGRF2, RASSF6, RBMS3, RBPMS, RBPMS2, RCAN2, RCC2, RCN2, RDH10, RDH12, RECK, RELT, RFX6, RGS9BP, RHNO1, RHOU, RIMBP2, RIMS2, RIMS4, RIN3, RIPPLY3, RNF103, RNF103-CHMP3, RNF125, RNF157, RNF182, RNFT2, RORB, RPIA, RPP25, RPRM, RPS14, RPUSD1, RREB1, RRM2, RRP1B, RTKN2, RTL5, RUMY2, RUMY4, RUNX1T1, RYR2, S1PR1, SACK1B, SACK1D, SALL4, SAMD10, SAMD4A, SAMD5, SASH1, SBK1, SCD, SCEL, SCML2, SCN2B, SCN3A, SCN3B, SCN4A, SCN4B, SCUBE3, SDC1, SEC14L2, SELE, SELENOI, SEMA3C, SEMA3G, SEMA5A, SEMA6D, SENP2, SERTM1, SFRP4, SGSM1, SH2D2A, SH3BGRL2, SH3D19, SH3PXD2B, SHC4, SHCBP1, SHE, SHISA6, SHOC2, SHROOM4, SIK2, SIM1, SIM2, SINHCAF, SIX3, SKP2, SLC14A1, SLC16A10, SLC16A12, SLC16A7, SLC17A7, SLC17A9, SLC19A2, SLC22A3, SLC24A2, SLC25A16, SLC25A26, SLC26A9, SLC2A1, SLC2A4, SLC31A1, SLC35B4, SLC35F2, SLC46A1, SLC46A3, SLC4A4, SLC50A1, SLC6A11, SLC6A17, SLC6A9, SLC7A11, SLC7A2, SLC7A5, SLCO4C1, SLCO5A1, SLIT3, SMCO4, SMG5, SMOC2, SMPD3, SMYD1, SNAP25, SNAP91, SNRK, SNTB2, SNX1, SNX22, SNX9, SOAT1, SOCS2, SOCS3, SORBS1, SORL1, SOX11, SOX17, SOX4, SOX8, SPINDOC, SPRY1, SPTBN2, SRGAP2, SRPX, SRPX2, SRSF6, SSTR1, ST6GALNAC3, ST6GALNAC5, ST8SIA2, STC2, STEAP4, STIM2, STK32B, STN1, STUM, STX6, STXBP5L, STXBP6, SUCO, SULT4A1, SUSD6, SVEP1, SYBU, SYN1, SYNJ2BP, SYNPO2, SYT2, SYTL3, TACC1, TADA2B, TAF4B, TANC1, TAP1, TASOR, TASOR2, TAT, TBX15, TBX20, TBX3, TCF19, TCIM, TDRKH, TEF, TENM1, TENM2, TENM3, TET3, TFCP2L1, TFG, TGFBR2, THRB, THSD4, THSD7A, TIMELESS, TIMM10, TIMP4, TIPARP, TLL1, TLN2, TLR4, TLX1, TM9SF3, TMEM11, TMEM121B, TMEM123, TMEM132C, TMEM151A, TMEM158, TMEM170B, TMEM179, TMEM236, TMEM242, TMEM252, TMEM255A, TMEM26, TMEM79, TMTC1, TNFRSF9, TNFSF11, TNIK, TNKS2, TNS1, TNS4, TOMM40, TOP2A, TP63, TPPP, TPRG1, TRABD2B, TRAF7, TRARG1, TRHDE, TRIM26, TRIM66, TRMT9B, TRPM3, TRPM7, TRPV3, TSC22D2, TSHZ2, TSHZ3, TSNARE1, TSPAN18, TSPAN7, TSPYL1, TSPYL5, TST, TTC28, TTK, TTYH3, TWIST1, TXNIP, UAP1, UBAP2L, UBASH3B, UBD, UBE3A, UBQLN4, UBR7, UCK2, UCP3, UGT8, UNC13A, UNC80, USF3, USH1G, USP47, USP5, USP54, UST, UTRN, VASH2, VAT1, VCF1, VEGFC, VEPH1, VGF, VGLL3, VPS37A, VSTM2L, VSTM4, VSTM5, VTCN1, VWA1, VXN, WDFY2, WDR76, WLS, WNT9B, WSCD1, XPO5, YOD1, YPEL4, ZBTB16, ZBTB47, ZC3H11A, ZC3H6, ZCCHC24, ZDHHC18, ZDHHC5, ZDHHC9, ZEB1, ZFHX4, ZFP1, ZFP36, ZFP36L2, ZFP69B, ZIC1, ZIC2, ZIC4, ZIC5, ZMYND19, ZNF280B, ZNF367, ZNF423, ZNF469, ZNF618, ZNF704, ZNRF1
Column: mmc6.xlsx-Sheet1-Unnamed_1
Caption: cases (FDR <5% and log2FC |2|) and reported 3,053 significant and differentially expressed MREs (**Data S5**)  Data S5. 3,053 Significant and Differentially Expressed MREs Distinct to TCGA Triple-Negative Tumors Using edgeR Bioinformatics Package, Related to Figures 2 and S1

Paper: PMC7322352
